Paper: PMC13624625
Gene lists read by software from the paper's tables and supplementary files (Rummagene). Names were converted to human gene symbols, whatever the organism studied; row order is not kept.

Column: pnas.2607452123.sapp.pdf-9-NADK2; pnas.2607452123.sapp.pdf-10-NADK2
Genes (6): CALR DHFR2 GAPDH GOLGA1 TOMM20 TYMS

Column: pnas.2607452123.sapp.pdf-13-Olap
Genes (6): DHFR2 NADK NADK2 PTPN1 STAT3 TYMS

Column: pnas.2607452123.sapp.pdf-50-Unnamed_1; pnas.2607452123.sapp.pdf-51-Unnamed_1; pnas.2607452123.sapp.pdf-52-Unnamed_1; pnas.2607452123.sapp.pdf-54-Unnamed_5; pnas.2607452123.sapp.pdf-56-Unnamed_0
Genes (5): DHFR2 NADK2 PTPN1 STAT3 TYMS

Column: pnas.2607452123.sd02.xlsx-proteins-Unnamed_9
Genes (1659): A2M A2ML1 AAAS AARS1 AATF ABCA12 ABCE1 ABCF1 ABCF2 ABI1 ABLIM3 ABR ACACA ACAP1 ACAT1 ACIN1 ACLY ACOT7 ACP1 ACSBG1 ACSL1 ACSL3 ACTA1 ACTB ACTL6A ACTN1 ACTN4 ACTR1A ACTR1B ACTR2 ACTR3 ADAR ADARB1 ADNP ADRM1 ADSL ADSS2 AFG2A AGPS AHCTF1 AHCY AHNAK AHNAK2 AHSA1 AIFM1 AIMP1 AIMP2 AIP AKAP1 AKAP8 AKR1B1 AKR1D1 ALB ALDH18A1 ALDOA ALDOC ALKBH5 ALS2CL ALYREF ANAPC1 ANAPC7 ANK2 ANKRD17 ANKRD28 ANKZF1 ANLN ANP32B ANP32E ANXA1 ANXA11 ANXA2 AP1B1 AP1G1 AP1M1 AP2A1 AP2A2 AP2B1 AP2M1 AP3B1 AP3D1 AP3M1 APEH APEX1 API5 AQR ARCN1 ARFGAP3 ARHGAP18 ARHGAP35 ARHGDIA ARHGEF1 ARHGEF10 ARHGEF2 ARHGEF28 ARID1A ARIH2 ARPC1B ARPC2 ARPC3 ARPC4 ASCC2 ASCC3 ASH2L ASNS ASPH ASPSCR1 ATAD3A ATAD3B ATIC ATP13A1 ATP1A1 ATP2A2 ATP5F1A ATP5F1B ATP6V1A ATRX ATXN10 ATXN2 ATXN2L AZGP1 BAG2 BAG3 BAIAP2 BANF1 BAZ1B BCCIP BCLAF1 BICD1 BLMH BMS1 BOP1 BRD4 BRD9 BRIX1 BRMS1 BTF3 BTN1A1 BUB3 BYSL BZW1 BZW2 C18orf63 C1QBP C3 C5 C8orf33 CACNA1E CACYBP CAD CALD1 CALML5 CALU CAMK2D CAND1 CANX CAP1 CAPN2 CAPRIN1 CAPZA1 CAPZA2 CAPZB CARM1 CARS1 CASC3 CASP14 CAST CAT CBX2 CBX5 CC2D1A CCAR1 CCDC124 CCDC171 CCDC47 CCDC6 CCDC86 CCDC9 CCNB1 CCNT1 CCT2 CCT3 CCT4 CCT5 CCT6A CCT7 CCT8 CD2BP2 CD44 CDC20 CDC27 CDC37 CDC40 CDC42BPA CDC5L CDC73 CDCA8 CDHR2 CDK1 CDK2AP1 CDK9 CDKN2AIP CDSN CDV3 CEBPB CEBPD CEBPZ CELF1 CENPB CENPV CEP170 CEP350 CFL1 CGNL1 CHAF1B CHCHD3 CHD2 CHD3 CHD4 CHERP CHLSN CHTOP CIRBP CIT CKAP2 CKAP4 CKAP5 CLASP1 CLIC1 CLIC4 CLINT1 CLIP1 CLIP2 CLNS1A CLTA CLTC CMAS CMSS1 CNN2 CNN3 CNOT1 CNOT12 CNOT2 CNOT3 COIL COL8A1 COPA COPB1 COPB2 COPE COPG1 COPS2 COPS3 COPS5 CORO1C CPEB4 CPNE1 CPNE3 CPSF2 CPSF3 CPSF6 CPSF7 CRIP2 CRTAP CS CSDE1 CSE1L CSNK2A1 CSNK2B CSRP1 CSTA CSTF1 CSTF2 CSTF3 CTBP2 CTCF CTNNA1 CTNNB1 CTNNBL1 CTNND1 CTPS1 CTR9 CTSD CTTN CTTNBP2NL CUL1 CUL2 CUL3 CUL4A CUL4B CWC15 CWF19L1 CYFIP1 DAP3 DARS1 DAXX DAZAP1 DBN1 DBNL DBR1 DBT DCAF13 DCAF7 DCAF8 DCD DCTN1 DCTN2 DCTN4 DDB1 DDOST DDRGK1 DDX1 DDX10 DDX17 DDX18 DDX19B DDX20 DDX21 DDX23 DDX24 DDX27 DDX39A DDX39B DDX3X DDX41 DDX42 DDX46 DDX47 DDX5 DDX50 DDX51 DDX52 DDX54 DDX55 DDX6 DECR1 DEK DENR DHX15 DHX16 DHX29 DHX30 DHX33 DHX36 DHX38 DHX57 DHX58 DHX9 DIAPH1 DIDO1 DIMT1 DIS3 DKC1 DLAT DLD DLG5 DLST DNAJA1 DNAJA2 DNAJB1 DNAJC11 DNAJC2 DNAJC7 DNAJC8 DNAJC9 DNM1L DNM2 DNMT1 DNPEP DNTTIP2 DPF2 DPYSL2 DRG1 DSC1 DSG1 DSP DST DSTN DTX2 DUOX2 DYM DYNC1H1 DYNC1I2 DYNC1LI1 DYNC2I2 DYSF EARS2 EBNA1BP2 ECPAS EDC4 EEA1 EEF1A1 EEF1A2 EEF1B2 EEF1D EEF1G EEF2 EEFSEC EFHD2 EFTUD2 EHD1 EHD2 EHD4 EIF2A EIF2AK2 EIF2B4 EIF2B5 EIF2D EIF2S1 EIF2S2 EIF2S3 EIF3A EIF3B EIF3C EIF3D EIF3E EIF3F EIF3G EIF3H EIF3I EIF3J EIF3K EIF3L EIF3M EIF4A1 EIF4A2 EIF4A3 EIF4B EIF4E EIF4E2 EIF4G1 EIF4G2 EIF4H EIF5 EIF5A EIF5B EIF6 ELAC2 ELAVL1 EMC1 EMD EMG1 EML3 EML4 ENAH ENO1 ENO3 EPB41L3 EPRS1 EPS15 EPS8 ERC1 ERCC3 ERH ERI1 ESD ESF1 ESYT1 ETF1 EWSR1 EXOC2 EXOC4 EXOSC10 EXOSC2 EXOSC3 EXOSC6 EXOSC7 EXOSC9 EZR FABP3 FABP5 FAF2 FAM120A FARSA FARSB FASN FASTKD5 FAU FBL FBLL1 FEN1 FERMT2 FGD4 FGD6 FHL3 FHOD1 FIP1L1 FKBP3 FKBP4 FKBP5 FLG2 FLII FLNA FLNB FLNC FLOT1 FLOT2 FMR1 FNDC3A FRG1 FSCN1 FTSJ3 FUBP1 FUBP3 FUS FXR1 FXR2 FYTTD1 G3BP1 G3BP2 G6PD GAPDH GAR1 GART GATAD1 GATAD2A GATAD2B GBE1 GDI2 GEMIN4 GEMIN5 GFPT1 GGCT GGH GIGYF2 GIPC1 GLRX3 GLUD1 GLUL GLYR1 GMPS GNAI2 GNAI3 GNB1 GNL1 GNL2 GNL3 GNL3L GOLGA3 GOPC GPATCH4 GPC1 GPI GPKOW GPS1 GRSF1 GRWD1 GSDMA GSK3B GSN GSPT1 GSR GSTO1 GSTP1 GTF2F1 GTF2F2 GTF2I GTF3C1 GTF3C2 GTF3C3 GTF3C4 GTF3C5 GTPBP1 GTPBP2 GTPBP4 GYS1 H1-0 H1-10 H1-2 H1-3 H1-4 H2AC20 H2AZ2 H2BC18 HADHA HADHB HARS1 HAT1 HAUS6 HBB HBS1L HCFC1 HDAC1 HDAC2 HDGF HDLBP HEATR1 HERC4 HGS HIP1R HIRIP3 HK1 HMGA1 HMGB1 HMGB2 HMGB3 HMGN5 HMMR HNRNPA0 HNRNPA1 HNRNPA2B1 HNRNPA3 HNRNPAB HNRNPC HNRNPD HNRNPF HNRNPH1 HNRNPH2 HNRNPH3 HNRNPK HNRNPL HNRNPM HNRNPR HNRNPU HNRNPUL1 HNRNPUL2 HOOK3 HP1BP3 HSD17B10 HSD17B4 HSP90AA1 HSP90AB1 HSP90B1 HSPA14 HSPA4 HSPA5 HSPA8 HSPA9 HSPB1 HSPD1 HSPH1 IARS1 IFI16 IFT122 IGF2BP2 IGLL5 IK IKBIP IKBKB IL11 IL33R ILF2 ILF3 ILK IMMT IMPDH2 INCENP INF2 ING3 ING4 INTS1 INTS12 IPO4 IPO5 IPO7 IPO8 IQGAP1 IRF2BP1 IRF2BP2 IRF2BPL IRX2 ITGB1 ITPR1 IWS1 JAGN1 JUN JUP KANK2 KARS1 KDM1A KDM3B KHDRBS1 KHSRP KIAA1671 KIF11 KIF20A KIF20B KIF22 KIF23 KIF2A KIF2C KIF4A KIF5B KIFC1 KLC1 KLC2 KPLCE KPNA1 KPNA2 KPNA3 KPNA4 KPNA6 KPNB1 KPRP KRI1 KRR1 KRT1 KRT10 KRT13 KRT14 KRT16 KRT17 KRT18 KRT2 KRT24 KRT5 KRT6A KRT6B KRT7 KRT73 KRT77 KRT78 KRT8 KRT85 KRT9 KTN1 LAMTOR4 LANCL1 LAP3 LARP1 LARP4 LARP4B LARP7 LARS1 LAS1L LASP1 LBR LDHA LDHB LEMD3 LEO1 LIG3 LIMA1 LIMCH1 LIMD1 LMNA LMNB1 LMNB2 LPL LPO LPP LRPPRC LRRC40 LRRC47 LRRC59 LRRFIP1 LSG1 LSM14A LSM14B LSM4 LTV1 LUC7L LUC7L2 LUZP1 LYAR LYPLA1 LYZ MACF1 MACROH2A1 MAD1L1 MAGEA10 MAGEB2 MAGED2 MAGOH MAK16 MAP1B MAP1S MAP2 MAP2K1 MAP4 MAPK1 MAPK8IP2 MAPRE1 MARCKS MARK2 MAT2A MATR3 MBD2 MBNL1 MBNL2 MCM2 MCM3 MCM4 MCM5 MCM6 MCM7 MCMBP MDC1 MDH2 MECP2 MEPCE METAP2 METTL3 MEX3D MFSD1 MICAL2 MICALL2 MIF MIOS MKI67 MLH1 MLLT1 MMS19 MOGS MORC2 MORF4L2 MOV10 MPHOSPH10 MPRIP MRPL11 MRPL4 MRPL49 MRPS18B MRPS22 MRPS27 MRPS30 MRPS31 MRPS35 MRPS5 MRPS9 MRTO4 MSH2 MSH6 MSI2 MSN MTA1 MTA2 MTDH MTHFD1 MTREX MUCL1 MVP MYBBP1A MYBPC3 MYH10 MYH11 MYH16 MYH9 MYL6 MYO1A MYO1B MYO1E MYO6 MYOF MYPN NAA10 NAA15 NAA25 NAA35 NACA NAMPT NANS NAP1L1 NAP1L4 NARS1 NAT10 NBN NCAPD2 NCAPG NCAPH NCBP1 NCKAP1 NCLN NDUFA10 NDUFAF5 NEDD8 NEK9 NEMF NFIC NFIX NFKB1 NFKB2 NFX1 NFXL1 NGF NIPBL NKAP NKRF NKTR NLN NMD3 NME1 NMT1 NMT2 NNMT NOB1 NOC2L NOC3L NOC4L NOL10 NOL11 NOL6 NOL7 NOL9 NOLC1 NOMO1 NONO NOP14 NOP16 NOP2 NOP56 NOP58 NOSIP NPLOC4 NPM1 NR5A2 NRF1 NSA2 NSF NSRP1 NSUN2 NSUN5 NUB1 NUCLEOLIN NUDC NUDT21 NUDT5 NUFIP2 NUMA1 NUP107 NUP133 NUP153 NUP155 NUP160 NUP188 NUP205 NUP214 NUP35 NUP37 NUP50 NUP54 NUP62 NUP88 NUP93 NUP98 NUSAP1 NXF1 OGDH OLA1 OTUD4 OTUD6B OXR1 OXSR1 PA2G4 PABPC1 PABPC4 PABPN1 PACSIN2 PAF1 PAFAH1B1 PAICS PAIP1 PAK1IP1 PALLD PARN PARP1 PARVB PATL1 PAWR PBK PBRM1 PCBP1 PCBP2 PCID2 PCMT1 PCNA PCYT1A PDAP1 PDCD11 PDCD4 PDCD6IP PDE12 PDHB PDHX PDIA3 PDLIM1 PDLIM4 PDLIM5 PDLIM7 PDS5A PDS5B PEBP1 PEG10 PELP1 PES1 PFDN2 PFKL PFKM PFKP PFN1 PGAM5 PGD PGK1 PGM5 PHAX PHB1 PHB2 PHC2 PHF23 PHF6 PHGDH PHIP PHLDB2 PIGM PIK3C2A PIK3R2 PIK3R4 PIP PKM PKN2 PKP3 PLAA PLCG1 PLCH2 PLCZ1 PLEC PLOD3 PLRG1 PLS3 PML PMM2 POGZ POLD1 POLD3 POLDIP3 POLR1B POLR1C POLR1G POLR2A POLR2B POLR2C POLR3D POP1 POTEE PPA1 PPFIA1 PPFIBP1 PPIA PPIE PPIG PPIL4 PPM1G PPME1 PPP1CA PPP1CB PPP1CC PPP1R10 PPP1R12A PPP1R13L PPP1R18 PPP1R21 PPP2R1A PPP2R2A PPP2R5D PPP3CA PPP5C PPP6R1 PPP6R3 PPWD1 PQBP1 PRDX1 PRDX2 PRDX6 PRKAA1 PRKAR2A PRKCA PRKDC PRKRA PRMT3 PRMT5 PRP4K PRPF19 PRPF3 PRPF31 PRPF38A PRPF38B PRPF4 PRPF40A PRPF6 PRPF8 PRR14L PRRC2A PRRC2B PRRC2C PRSS1 PRSS3 PSIP1 PSMA4 PSMA5 PSMA6 PSMA7 PSMC1 PSMC2 PSMC3 PSMC4 PSMC5 PSMD1 PSMD12 PSMD13 PSMD2 PSMD3 PSMD4 PSMD5 PSMD6 PSME1 PSME3 PSMG1 PSPC1 PTBP1 PTCD3 PTGES3 PTK2 PTPN1 PUF60 PUM1 PUM2 PURA PURB PUS7 PWP1 PXK PXN PYGB QKI RAB1A RAB3GAP2 RAB5C RAC1 RAD21 RAD23B RAD50 RAE1 RAF1 RAI14 RALY RAN RANBP1 RANBP2 RANGAP1 RARS1 RBBP4 RBBP7 RBM10 RBM15 RBM17 RBM22 RBM25 RBM27 RBM28 RBM3 RBM39 RBM4 RBM42 RBMS1 RBMS2 RBMX RCC1 RCC2 RCL1 RDX RECQL REPIN1 RFC1 RFC2 RFC4 RFC5 RIF1 RING1 RIOK1 RNF20 RNF213 RNF40 RNH1 RNMT RNPS1 RO60 ROCK1 ROCK2 RPA1 RPAP3 RPF2 RPL10 RPL10A RPL11 RPL12 RPL13 RPL13A RPL14 RPL15 RPL17 RPL18 RPL18A RPL19 RPL21 RPL22 RPL23 RPL23A RPL24 RPL26L1 RPL27 RPL27A RPL28 RPL29 RPL3 RPL30 RPL31 RPL32 RPL34 RPL35 RPL35A RPL36 RPL37A RPL38 RPL3L RPL4 RPL5 RPL6 RPL7 RPL7A RPL8 RPL9 RPLP0 RPLP1 RPLP2 RPN1 RPN2 RPRD1B RPS10 RPS11 RPS12 RPS13 RPS14 RPS15 RPS15A RPS16 RPS18 RPS19 RPS2 RPS20 RPS21 RPS23 RPS24 RPS25 RPS27 RPS3 RPS3A RPS4X RPS5 RPS6 RPS6KA1 RPS7 RPS8 RPS9 RPSA RRM1 RRP1 RRP12 RRP15 RRP1B RRP7A RRP8 RRP9 RRS1 RSF1 RSL1D1 RSL24D1 RSRC2 RSU1 RTF1 RUNX2 RUVBL1 RUVBL2 S100A10 S100A7 S100A8 S100A9 SAFB SAFB2 SAMD4A SAMM50 SAP30BP SARNP SART1 SART3 SBDS SCAF11 SCYL1 SDAD1 SEC13 SEC23A SEC23B SEC24C SEC31A SEC61A1 SEC63 SECISBP2L SENP3 SEPTIN10 SEPTIN11 SEPTIN7 SEPTIN8 SEPTIN9 SERBP1 SERPINB12 SERPINB3 SERPINB6 SERPINH1 SET SF1 SF3A1 SF3A2 SF3A3 SF3B1 SF3B2 SF3B3 SF3B4 SFPQ SH3GL1 SH3KBP1 SH3PXD2B SHCBP1 SHMT2 SHQ1 SHROOM2 SIN3A SIPA1L1 SKIC2 SKIC3 SKIC8 SKP1 SLAIN2 SLC16A1 SLC1A5 SLC25A3 SLC25A5 SLC25A6 SLC2A1 SLC3A2 SLFN5 SLK SLTM SLX9 SMARCA2 SMARCA4 SMARCA5 SMARCC1 SMARCC2 SMC1A SMC2 SMC3 SMC4 SMCHD1 SMNDC1 SMS SMU1 SND1 SNRNP200 SNRNP40 SNRNP70 SNRPA SNRPA1 SNRPB SNRPB2 SNRPC SNRPD1 SNRPD2 SNRPD3 SNTB1 SNTB2 SNW1 SNX9 SON SORBS2 SORD SOWAHA SP100 SPATA7 SPATS2L SPECC1L SPTAN1 SPTBN1 SPTBN2 SQSTM1 SRCAP SREK1 SRGAP1 SRI SRM SRP14 SRP19 SRP54 SRP68 SRP72 SRPK1 SRPK2 SRPRB SRRM1 SRRM2 SRRT SRSF1 SRSF11 SRSF2 SRSF3 SRSF4 SRSF5 SRSF6 SRSF7 SRSF9 SSB SSBP1 SSR1 SSRP1 STAG2 STAM STAT1 STAT3 STAU1 STIP1 STK24 STMN1 STOML2 STRAP STRN STRN3 STRN4 STT3A STT3B SUB1 SUGP2 SUGT1 SUMO1 SUMO4 SUN1 SUPT16H SUPT5H SUPT6H SUPV3L1 SURF6 SVIL SWAP70 SYNCRIP SYNE2 SYNPO TACC3 TAF15 TAGLN2 TARDBP TARS1 TAX1BP1 TBC1D10B TBCB TBK1 TBL1XR1 TBL2 TBL3 TCEA1 TCERG1 TCOF1 TCP1 TDRD3 TENM4 TERF2IP TEX10 TF TFAM TFRC TGFB1I1 TGM2 TGM3 THBS1 THOC1 THOC2 THOC5 THRAP3 THUMPD1 THUMPD3 TIA1 TIAL1 TJP1 TJP2 TKT TLN1 TMOD3 TMPO TMSB4X TNPO1 TNS3 TOE1 TOMM34 TOP1 TOP2A TOP2B TPM1 TPM2 TPM3 TPM4 TPR TPRN TPX2 TRA2A TRA2B TRAF2 TRIM21 TRIM25 TRIM28 TRIM35 TRIM56 TRIO TRIOBP TRIP10 TRIP12 TRIP13 TRIP4 TRIP6 TRMT1 TRMT1L TRMT6 TSG101 TSR1 TTI1 TTLL12 TUBA1B TUBA1C TUBA4A TUBB TUBB1 TUBB2A TUBB3 TUBB4A TUBB4B TUBB6 TUBG1 TUBGCP2 TUFM TUT7 TWF1 TWF2 TXLNA TXLNG TXN TXNL1 TXNRD1 U2AF2 U2SURP UBA1 UBA2 UBA52 UBAP2 UBAP2L UBE2I UBE2K UBE2M UBR4 UBTF UBXN1 UFL1 UFSP2 UGDH UIMC1 UNC45A UPF1 UPF2 UPF3B URB1 USP10 USP11 USP14 USP39 USP5 USP7 USP8 USP9X UTP14A UTP15 UTP18 UTP20 UTP25 UTP3 UTP6 UTRN VAPA VASP VCL VCP VEZF1 VIM VPS11 VPS13C VPS26A VPS33B VPS35 VPS4A VRK1 WARS1 WASF2 WBP11 WDHD1 WDR1 WDR12 WDR18 WDR3 WDR36 WDR43 WDR46 WDR5 WDR70 WDR74 WDR75 WDR87 WIZ WNK1 WRNIP1 WWC2 XAB2 XDH XPO1 XPO5 XPOT XRCC1 XRCC5 XRCC6 XRN1 XRN2 YARS1 YBX1 YME1L1 YTHDC1 YTHDC2 YTHDF1 YTHDF2 YTHDF3 YWHAB YWHAE YWHAG YWHAH YWHAQ YWHAZ YY1 ZBTB11 ZBTB25 ZC3H11A ZC3H13 ZC3H14 ZC3H15 ZC3H18 ZC3H7A ZC3HAV1 ZFP91 ZFR ZFYVE27 ZMYND8 ZNF143 ZNF207 ZNF512 ZNF598 ZNF622 ZNFX1 ZNRD2 ZRANB2 ZYX
